Paper: PMC4275429
Source: Rummagene, which extracts columns of genes from supplementary tables. Genes are given as human symbols even where the study used another organism, and not in the table's order.

Column: nihms-595590.nxml--Gene_Symbol; nihms-595590.pdf-1-Gene_Symbol
Caption: OC cell lines (IGROV1, SKOV3, A**2**)  Genes preferentially expressed in OC cell spheroids compared to monolayers (>4.0)NTSPDK4THSD7AANGPTL2TUBA1ATCP11L2KITFREM2PCDHB16HIST1H2BKALDH1A1NELL2SCINPCDHB14PLXNA4
Genes (15): ALDH1A1 ANGPTL2 FREM2 H2BC12 KIT NELL2 NTS PCDHB14 PCDHB16 PDK4 PLXNA4 SCIN TCP11L2 THSD7A TUBA1A

Column: NIHMS595590-supplement-1.doc-0-Gene
Caption: monolayers, with 17 genes being known positive regulators of the pathway (Figure 2D and **Supplementary Tables 4 and 5**)
Genes (12): ALDH1A1 ALDH1A2 ALDH1A3 ALDH2 ALDH3A1 ANGPTL2 ETS1 FAM25G GAPDH MYC NOG NTS

Column: NIHMS595590-supplement-1.doc-3-Gene_Description
Caption: monolayers, with 17 genes being known positive regulators of the pathway (Figure 2D and **Supplementary Tables 4 and 5**)
Genes (23): AXIN2 B2M CCN4 CCND2 CTNNBIP1 CXXC4 DAB2 DKK3 DVL2 FRAT1 FRZB FZD1 FZD4 FZD7 GSK3B LEF1 NFATC1 NLK PRICKLE1 PYGO1 RHOU VANGL2 WNT2B

Column: NIHMS595590-supplement-1.doc-4-Gene_Description
Caption: monolayers, with 17 genes being known positive regulators of the pathway (Figure 2D and **Supplementary Tables 4 and 5**)
Genes (8): CSNK1A1 FBXW4 FOSL1 FZD9 NKD1 TCF7L1 WNT10A WNT7B

Column: nihms-595590.pdf-0-Gene_Symbol
Genes (23): ACSL5 CD69 CDCP1 CDH5 CEACAM1 CPM CXCL8 CYB5R2 ETS1 FAM25G FERMT1 IL1A KRT15 KRT24 LCP1 MMP1 PLAU SACK1A SEC14L2 SERPINE1 SHISA2 SQOR XDH
